Paper: PMC8102483 (part 3 of 9)
Gene lists read by software from the paper's tables and supplementary files (Rummagene). Names were converted to human gene symbols, whatever the organism studied; row order is not kept.

Column: 41419_2021_3724_MOESM8_ESM.xlsx-EpD_Granular-spinous_CtrlPsor_D-Unnamed_0
Caption: chart in (Fig. 3D) and all differential expression data was listed in (SI Table **4**)  Supplementary table 4
Genes (335): CSRNP1, CXCL14, ABCC3, ZFAND5, NR4A1, SNW1, COXFA4L3, AJUBA, CERS6, PHYH, EXOSC7, ZNF331, RHOBTB3, NR1D1, IL34, ODC1, SDC4, TBC1D15, PTK2B, ATL1, DBP, SLBP, GAS6, KIF13B, TGIF1, GJB5, CENPU, ERO1B, RPL41, AKT1, FBL, ACAT1, NR4A2, VAMP2, FABP7, IL1RAP, DUSP2, TRAPPC6A, F2R, CACNA2D1, EGR1, INO80C, MAP2K3, RPL8, RPA2, MYC, PELI2, TMEM50B, RAI14, MRM3, CTDSP1, HOPX, KRT80, ESYT2, C1orf116, HACD3, SPINK4, STEAP1B, DUT, SCCPDH, TAF4B, BOD1, ING1, WEE1, TMEM167B, TIPRL, DMTN, HIVEP1, ANG, CREBRF, FOXQ1, DCN, SERPINA12, SGMS2, TNFAIP3, MEX3D, DNAJB9, PHF13, KPLCE, RPL5, NTM, NIPAL1, APOE, PRKCB, C12orf57, LRRFIP2, ZFP36L2, NFKBIA, HAT1, FAM107B, MLF1, FAM234B, EIF3L, GINM1, NEDD4L, RNF227, PAIP2B, KCNG2, ATP13A3, CCL27, UST, GSTA3, ANXA11, HNRNPH3, VASP, NDFIP2, ATG101, FOSL1, RNF39, STX11, CYBRD1, ZFP36, TMEM115, OVOL1, SIK1, TIAM1, KLK1, CPA4, AREG, PPTC7, RPS8, SLC2A4RG, APOC1, CHP2, HPGD, SOX5, ZNF32, NFKB2, SDE2, MTSS2, RPS6KA3, IGF2BP2, LGALSL, WLS, PPP1R14C, CCND1, PCMT1, HSD17B8, CAV2, EFNA1, SNX25, CAV1, CRK, TACSTD2, NBPF14, PHLDB2, PDE4DIP, CCNDBP1, SERPINB7, TTLL10, BACH2, TAF7, PLLP, GABARAPL2, KDSR, HIP1, RPL30, NBPF10, ARRDC4, BARD1, OCLN, DHCR24, NRAS, TMEM18, CACNA1H, RORA, ATP2B1, ZC2HC1A, DUSP1, RIPK2, AVPI1, ITPR3, PER3, ATF3, TOR1AIP1, FBXL3, OSER1, SAMD4A, MYH14, TMEM109, SNTB1, LY6G6C, CD55, GAMT, EIF2AK3, ALCAM, ACKR3, MT1X, PHYHD1, JUNB, RNASEH2B, HIVEP2, BBC3, HCAR2, H4C3, EPPK1, BTG1, RPS4X, OLFM2, AKIRIN1, C3orf52, KCNJ14, RNF144B, SPACDR, PNRC1, ANKRD33B, ADRB2, HCAR3, LSP1, PRODH, PCGF5, EMB, SCEL, HS3ST6, CRY1, TEAD1, BAG1, CLDN1, ABTB2, IRS2, SEPTIN1, MMP14, CHMP4C, RPL7, N4BP2L1, BCAR3, GMNN, CYB5R1, NFATC1, SPAG16, UBR4, U2AF1, LDAF1, SERPINB2, FHL1, MT4, ANO1, MIF4GD, WNT7B, SLC19A2, MITF, ZBTB21, RGMB, PMEPA1, LMTK1, HNRNPA0, CASP3, NECTIN2, RHOC, CRY2, SLC8A1, EGR3, ZNF703, F2RL1, BAG5, PRLR, MZT1, HEBP1, PIP4P1, PMP22, SNAI2, ASAP2, ITM2A, PPRC1, TERF2IP, MRPS30, NINJ1, F3, PTDSS1, PEA15, GJB3, BTG2, DCK, TSPYL2, PXDC1, PER2, AMOTL2, HLF, ORAI1, TUBB, CCDC3, KRT77, CDHR1, POU2F2, MAPKBP1, POF1B, NR4A3, INPP5A, MCF2L, CDSN, AAMDC, GPNMB, GATA3, DUSP5, CLIC1, ATP2B4, SERPINB5, BMP2, ITPRID2, CLSTN1, SLCO3A1, RAB44, LAMTOR4, CRIP1, OTUD1, MAFF, ZNF711, ERF, KLRF2, SLC25A44, CCNI, SRSF12, ARFGAP3, GATM, FOS, RTN4, BCL2, LGALS7, BBS2, SH3KBP1, EEF1A1, ANXA8L1, LYPD3, WNT2B, NRARP, PKIB, IRF1, GRM7, B3GNT2, RPS3A, AR, ZFP36L1, MFSD2A, ACTG1, GAL3ST4

Column: 41419_2021_3724_MOESM8_ESM.xlsx-EpD_Granular-spinous_CtrlPsorUP-Unnamed_0
Caption: chart in (Fig. 3D) and all differential expression data was listed in (SI Table **4**)  Supplementary table 4
Genes (695): SCD, MYO1B, FBXW2, MKNK1, EXTL3, KLK10, GXYLT1, ME1, CBR3, GPX2, VRK2, FBXL6, BTBD3, HYAL1, RASL11A, SMCO4, SDCCAG8, PFDN6, MREG, SLC7A11, EHBP1L1, SLC52A1, PADI1, PLA2G15, BORCS5, PERP, ABHD17B, C1orf159, IFI6, SOX7, EIF4EBP1, SUFU, S100A7A, ATP13A4, PAM, SEMA4D, RGS20, NLRC5, GLRX, TDP2, DDX60L, PPP4R1, CDC42EP5, UBE3C, CALML5, TTC7B, SLC24A3, CABIN1, CRYL1, FBXW11, STN1, PARP14, MICALL1, ICA1, POR, PROCR, C1R, ZFAND2A, STAT1, MSH3, A2ML1, STX6, ARSF, ZMYND8, HR, PRICKLE1, ARSA, CAP2, S100A9, H2BC4, TYMP, AP1G2, STAT2, PTGR1, FBXO9, S100A8, PGF, RBBP6, LTB4R, DNAJC13, SPRR2A, GCNT4, RPL9, MYCBP2, HAUS2, MICAL3, LRRC69, RPS6KA4, ITFG2, ACTR3C, NDST1, PDXK, SLC16A10, CCDC66, SCRIB, TNFSF10, OXLD1, GALK1, CNN3, PLXNB1, LINS1, UGGT2, TPD52L1, SIPA1L2, PET100, MTUS1, PCP4L1, CD24, RDH11, FABP5, SLC27A4, USP43, IFI44L, TPST2, MANBA, KIAA1217, MPZL2, BOLA3, CUL9, VIPR1, TMEM135, HSD11B2, RBM19, NDUFA3, COMTD1, SLC8B1, MAPK6, SLC35D4, STON2, C1orf167, RAD54L2, MVP, ATP5PF, TEX101, GRAMD1C, ZNF586, FUT2, AGTRAP, NSD1, TMEM45B, H2AC6, MRPL12, CHCHD10, ESRP2, PSTPIP2, ACP5, TPBG, ENO1, RAB11FIP2, UBE2L6, ACP3, KIAA0513, TUBGCP5, GAPDH, IRAK1, TCTN3, PDLIM7, AP1B1, PARP9, PUDP, PSMF1, ZHX3, CATSPER2, RUVBL2, NFASC, CDH13, RABGGTA, EPHA4, SUSD4, VAV3, METTL8, GOLGA8A, AUTS2, TRNT1, CLK1, CFAP45, PLA2G4D, HM13, LRSAM1, ORC5, ADGRL2, H2BC26, IL4R, SCAP, FANCL, CARD18, RNF145, PDZK1IP1, ATOSA, SERPINB13, MAN1A1, EML6, PARP8, LDAH, TRAF3, PLCD1, MVK, MT-ATP8, PRSS27, CEPT1, INTS13, VPS35L, GJB2, MARCHF2, GPX3, FRMD4A, GALNT6, IFNGR1, ACOX3, FNDC10, VEGFA, PSME2, SLC23A2, ARRDC3, FBLIM1, MSRA, FHIP2B, SZT2, DPCD, DDIT4, TRABD, SERPINB3, MSRB1, IFI44, ETV7, LIMCH1, HK2, COX7B, DUOX1, GGCT, KIAA0319, HERC6, HPSE2, TRMT9B, PLD2, SLC10A1, TUBG2, PIGL, KRT6B, IFI27L2, H2AC8, CST3, STX3, TCEAL9, RAPGEF4, F12, ALDH7A1, PYCARD, ALS2CL, CCDC88C, PLEKHM3, SORCS2, HFM1, DHDDS, FAM110C, PCBD2, TIMM8B, PDE4D, RASD1, SRBD1, CHL1, VARS1, CSK, ATP13A1, CEP164, AKR1B10, UBE3D, SH3PXD2A, DYNC2I1, SPRR1B, NUDCD3, GPT2, UBE2F, ETHE1, HDAC4, CDK5RAP2, IRF7, FKBP8, H2BC5, ARHGAP32, TRMT1, H2BC8, SGK1, CCM2, UQCC1, PHF7, GRHL2, ARHGEF3, POLG2, PMM2, PIP5KL1, MNMIP1, ACTN1, RREB1, ADAP2, TRIM66, PSD4, PNLIPRP3, TCN1, NTPCR, ATP5MK, UNC5B, NFIA, GTF3C6, TNFRSF10D, CNKSR3, HOXA9, NIPAL2, RALB, CIAO1, H2BC18, ATOX1, DAPK2, RBFOX3, GNAQ, TRIM14, MFSD8, CD47, TP53BP1, KRT16, TMEM117, PTPA, CLEC7A, THUMPD2, S100A2, AOPEP, HES2, ANKS1B, PLAA, NDRG4, H2AJ, DENND2B, NUP210, CSAD, IL36G, SLC38A10, PCNX2, BOP1, SH2D3A, CARD14, MED23, FAM217B, KIAA0319L, GPAA1, SMARCA5, SMARCAD1, DUOXA2, ZNF688, MROH6, SCAMP4, IDE, MTA3, TMEM165, CD36, SEMA4B, TM7SF2, ENGASE, GPC3, H2BC21, PEBP4, GRN, BLNK, VWA1, DPYD, ATXN7L1, GADD45G, S100A11, CLK2, ZNF490, PLBD1, SCO2, SRD5A1, ADAM23, CYP2R1, POLR3G, BNC2, PLAT, CROT, CKAP5, ABCA7, ANGPTL4, SHFL, ZC3H7B, DENND1B, HEATR5A, SPTLC2, DICER1, KLHL2, GGCX, RABEP2, SNTG2, OSBPL3, AMN, AP3D1, MDM2, KRT8, H2BC11, TMC8, AASS, HSPH1, GTF2IRD1, SLC38A9, NNMT, COXFA4L2, VPS9D1, G6PD, LMAN1, ARFGAP1, CRYBG3, STK39, TGM1, GAB1, NRP1, IL20RA, ACTR3B, EXOC7, DSG3, RBM28, NADSYN1, CHI3L1, DDX60, ANKRD9, POLM, VPS16, SLC75A1, PCCA, POLE4, PLSCR1, ZFYVE28, DNAJC11, XAF1, NDRG3, LEPROTL1, LGALS8, HELZ2, UCHL3, FHDC1, VPS37B, CTSB, ZFAND4, PTPRG, CWF19L2, ALPK1, IKBKE, ENAH, SERPINB4, BRD9, UNC93A, CATSPERB, KRT14, CLCN3, CLMB, ZDHHC21, MYO5A, NT5C2, WNT5A, FKBP15, CMKLR2, ADH5, AFAP1L2, MAN2C1, ATP10B, CKMT1A, KYNU, IREB2, IQSEC1, CLCA2, RAB27A, BMP2K, ARRB1, CSTA, LPIN3, ANKS3, PBX1, MTHFD2L, RARS1, SCNN1B, DUS1L, SYNGR1, RPS6KA2, ELK3, SRD5A3, C19orf25, BRD8, PYDC1, S100A6, WWOX, TRMT11, CHI3L2, SASH1, LTF, ZC3HAV1, SUMF2, ATP5ME, POLR3B, KRT6A, INTS1, NMI, AFG1L, CACNB4, JAG1, DSC2, CSKMT, TRIM22, CTSC, PPIP5K1, RBL2, TNFAIP2, AKAP10, SLC20A1, PPAN, SAMHD1, ALDH5A1, ATRN, NCOA7, FAAH2, TARBP1, TMPRSS4, UBE2E2, DUOXA1, LYN, HECW2, SACK1A, GLI3, TCERG1L, SMIM14, ZBTB7C, QSOX1, GBE1, SLC6A11, NOD1, FYB1, PID1, RABL6, CRABP2, BNIP3, ACADM, ANKZF1, C1RL, TRMT13, ENOSF1, YEATS2, C4orf33, UACA, CIMAP1B, RGL1, MEIS1, PALLD, PYGL, SAT1, SP110, PICK1, TMCC1, IGFL1, BMAL2, TRPS1, PTPRE, MCPH1, GDA, CBR4, IFITM3, TANK, FDXR, OTULIN, CTSL, NLRX1, ARHGEF4, ARHGEF9, SLC22A3, IL13RA1, MX2, GFUS, FRRS1, HIPK2, SYK, ZSCAN31, PRICKLE2, CERS4, GATB, TUBB6, IFI16, IFT122, PROM2, IL36RN, ASL, VSNL1, PXMP4, LRP1, MORN1, DESI1, SLC7A8, TMSB10, ASPG, PNP, PON2, UIMC1, RASAL1, SLPI, DBI, CD164L2, PLA2R1, EVA1C, MOB3A, FLOT1, SLC18B1, TANGO6, OSMR, PNLDC1, RAB31, SP100, CKMT1B, DCD, PEX3, ADCY7, ERCC6L2, ALOX12B, AMOTL1, ZNF532, DPP9, KRT6C, PGS1, GLMN, ELMOD3, TBC1D16, STPG1, YTHDC2, SCAPER, TTC39A, FSCN1, ALDOA, MCCC1, IRF9, TEFM, XRCC4, MGST1, FBXO38, LY6E, MPHOSPH6, RAPGEF5, SECISBP2, ZNF33B, FMNL2, NCKAP5, CSTF3, ISG15, ALDH3B2, GPR15LG, IFI27, MCM9, GRK5, NUDT4, ATR, ODF2L, GJB6, MX1, HIF1A, POLR3H, CACHD1, SBNO2, TRMU, ALOX15B, CARHSP1, EHBP1, TFCP2L1, EPSTI1, MARK1, MBD3, ELAC2, GCNT1, FAM25A, TP63, CTSD, PRADC1, LRATD1, CDC42SE1, CCDC51, CDH3, GBP1, GYS1, PACS1, NTAQ1, CSTB, CHLSN, LGALS3BP, S100A7, VPS39, CA5B, MPDU1, KRT78, MTSS1, IDH1, ATP5MF, STOX2, SLC10A7, JOSD2

Column: 41419_2021_3724_MOESM8_ESM.xlsx-EpD_Granular_CtrlPsor_DEG_SigDo-Unnamed_0
Caption: chart in (Fig. 3D) and all differential expression data was listed in (SI Table **4**)  Supplementary table 4
Genes (1733): RHBDD1, CDV3, UBALD1, LYRM1, RNASEH2B, FAM114A2, FMR1, PGAP2, ZMAT4, SLC25A48, FAM89B, QRICH2, SORBS1, PLA2G4A, LGALS3, CAB39, BMP2, NAA30, TGOLN2, RPL24, SERPINB8, CPEB2, PRDM10, SIPA1L3, UBE2D1, CTSF, ENTR1, MXRA5, PKP4, LPA, CASP3, MARF1, JPH2, SRSF12, TUFT1, MATN2, VPS37B, PRKCA, TRAPPC8, NUP153, PIP4P1, ATG14, CCL27, COQ10B, RIF1, DCP1A, PTGS2, EFEMP1, ABCA12, STK3, HDAC5, CRIP2, RPL30, YTHDC1, FHL1, TACC1, TSPYL1, SCML1, KCMF1, ITGB1, WAPL, LPP, TOB2, KMT5B, XYLT1, FOXO3, CAMSAP3, SERPINB5, PTPRS, GSR, ACTG1, ARHGAP17, YAP1, KRAS, PLCH2, GABARAPL2, GAS1, UBAP1, NBPF10, RNF138, DESI2, WDR48, RYBP, OGT, CSPP1, CLDN1, ELOVL7, MAP2K7, STK35, NPAT, FXR1, RB1CC1, TLE1, NRG4, CEP290, RAB11FIP3, LSS, SOCS3, CLDND1, PLA2R1, DEDD2, EIF2S1, TSPAN3, IGFBP5, SLC25A44, PTPRJ, DHX15, CACNA1A, BCORL1, GABARAPL1, SNX9, POLR1G, CLIP2, NTRK2, AJUBA, ZC3H18, CLDN16, IRS2, GEM, EZR, VSIG8, CDK8, MLF1, KMT2E, CPEB3, NBEAL1, KPNA4, POSTN, ERF, WEE1, SLC9A1, WBP2NL, CRIM1, DDX5, SMAD3, LARGE1, CRIP1, RHOBTB3, ITPKC, KIF13A, MAFF, AKNA, PITPNB, PI4KB, MYO1F, MARK4, XYLT2, ITPRID2, DGKD, MAFG, DRAP1, NUMB, TRAPPC6A, MT1H, ZFP36, IQCN, CREBBP, VEZT, YPEL5, EIF4A2, SLC1A3, CHIC2, PPP1R12A, DDX17, BCL2, DCAF6, SMARCA1, ETFDH, SH3RF2, CDCA7L, PAWR, ADD3, KRCC1, KLF4, JUNB, OSBPL9, DCLRE1C, PTK2, RYR1, LGALSL, CD59, USP37, TRIM44, USP24, CBLB, UBR5, KPNA6, LACTB, RICTOR, LDLRAD3, COL6A1, KBTBD2, VEZF1, RPL35A, ISG20, LRRFIP2, ROR1, DCBLD2, PHF23, WNT3, GCFC2, OSER1, C12orf57, HIP1, BRD4, CYLD, MAP1LC3B2, BLTP3B, CTDSP2, STXBP6, KLK1, PPP2R2A, SSH2, STAT3, HCAR3, RBPJ, RPL37A, PDK3, EGLN1, FYN, INSR, RPS27A, ASF1A, TRIM26, PRLR, TMEM106B, CYBRD1, MET, LMO1, RSF1, ZNG1A, MACIR, TIAM1, GATAD1, FBXO42, FGGY, PHLDB1, LRRC42, FBXO33, HOPX, ITGA2, MAGI1, ARHGEF2, SNX1, DMD, CERT1, SLC38A2, KLHL42, ELK4, OXR1, CEP85L, PHF6, LFNG, TRPM7, EGR3, DBP, TCEAL1, C8orf88, SUN1, RALGDS, CRYAB, KTN1, SAMD4A, ARID5B, SLC25A53, LONRF1, DNAJB9, TPM1, TBL1XR1, TTC3, WNK2, DLG2, ZC3H12C, FJX1, KIAA0040, ELMO1, MAPKBP1, RRAGD, TNKS2, TAF7, LRCH1, ZBTB44, GMEB1, BCAM, FAM13C, KIF13B, SYT8, ANKFN1, FAM184B, ZCCHC3, TNFRSF12A, ABCA1, RALGAPA1, DDX21, FUT8, CADM2, MPST, BAD, OLFML2A, APOE, IGFBP3, APBA1, CLN8, ESYT2, WDR59, CDYL, LAMB3, C1orf52, RPS23, BAIAP2L1, PHACTR1, PPP1R16A, SPEN, RPS3A, GABBR1, C1orf54, BOC, FAM241A, BDKRB1, CALCOCO1, EPHA2, STX5, PLA2G12A, BASP1, BCAS4, CRBN, DCN, NECTIN2, TGIF2, SDCBP2, RBBP8, CYP3A5, CSNK1E, CHL1, MAPK1IP1L, JAK1, USF3, ZDHHC18, RYK, RPL18, ARRDC4, IRF6, CLEC2A, ANXA3, TXNRD1, PNRC1, PJA1, F8, ANXA11, EPB41, IPO9, NEDD4L, WDR89, CACUL1, HERPUD1, ERC1, TXNIP, PKIB, ADAMTSL3, EIF4E, CITED2, BAG5, FRYL, CXCL14, ADGRG6, TASOR, NHS, ANKRD36, ITGAV, TIMP2, FRAS1, BRWD3, CRK, AXL, SMTN, RIPK2, FOXQ1, NIPBL, ARL8B, CAMK2D, PTPN1, NFRKB, FNBP1L, AMPD3, HSPA14, PEA15, AKIRIN1, MNT, BAZ2B, CAV2, GATAD2B, SCD5, RPS6KA6, IKZF5, MBNL2, ANXA8L1, TPT1, HBP1, TIPRL, HMBOX1, CDH18, SPSB3, TTC28, MYO9A, NUP98, OSTM1, ATXN1, LARP4B, ABHD2, EXOC6B, ANKRD10, SLC2A13, PARD6B, EPHB1, ARHGEF28, NEXMIF, DOCK3, ATXN2, ZNF264, HNMT, PPFIBP1, NPIPB4, RPL11, TOR1AIP1, PISD, ZSWIM6, ABTB2, NAA16, ARID4B, TCF7L2, BCL3, SYNE1, CSNK1G1, STK4, PAMR1, ZNF263, SFR1, KLHL29, FCGRT, STK10, ZNF780B, ITSN1, OBSL1, HIPK4, DUSP3, ASH1L, NXN, NGEF, SERPINA12, PANX1, EPPK1, CERS6, RPL21, SBNO1, HPGD, MEIS2, KRT31, GNB1, ZBTB5, GRM7, GFPT1, NXT1, LUC7L3, CEMIP2, HACL1, EEF1D, PPP4R4, GNA13, B3GALNT2, BRWD1, RABGAP1L, DIP2C, PLEKHA1, WNT7B, SMARCA2, SLC30A7, MRPS6, SLC48A1, ROCK2, ELF2, GKAP1, ZNF331, JAG2, PPP2R2D, PMM1, PICALM, COQ8A, NEDD9, TNFAIP3, CNOT12, RHBDF2, EXT1, TTLL10, MED13, DKK3, LY6G6C, VIM, ZNF277, GTF2F2, SGMS1, TNNT1, TRAPPC10, KDM6A, LMTK1, DLX5, SNRPN, ZBTB1, H1-10, RAPGEF2, FER, TSC22D3, ETS2, S100A4, ERO1B, PPP2R5A, UST, CASZ1, RPS11, SLIT2, RAPGEF1, CRY2, LDB1, MAT2B, TRNP1, HPCAL1, ATG2B, DUSP7, PTP4A1, ATP2B1, SPRED2, SPACDR, ANKRD33B, NOC3L, COL18A1, BANP, MCFD2, PAK2, ADNP2, ZNF438, RSL1D1, ATXN2L, CACNA1D, NFATC1, SCEL, CCN1, BACH2, MAP2K5, ZDHHC14, KRT80, PHYHIP, RPS21, AP2B1, BMPR1B, CCND1, STK17A, BMP4, PACC1, RPS6, BAG1, NRBP2, HERC3, RCOR1, RPL7A, SLC10A6, MYNN, PXDC1, ORAI1, FBL, TENM4, MYH11, DUSP10, NPIPB5, NAV3, ABCC3, ATP6V1C1, PDGFC, PCNP, RAP1B, HELB, CEP95, CHMP1B, FOXK1, WHAMM, ADAM9, MYBPC1, TCEAL4, SPOPL, ZNG1B, ZNF462, COL21A1, PAFAH1B1, PDE4B, HSF2, CCNI, GRINA, IL6ST, G3BP2, GGNBP2, ZNF644, PPARD, UVSSA, PLCL1, ATF1, ING4, TEF, MKLN1, ARL4C, NBPF14, NR4A1, HNRNPLL, RHOC, PHF3, ZBTB35, INTS15, CREBL2, JMJD6, AHDC1, SLC25A36, CAPZB, HIVEP1, PER2, PHIP, SERINC1, RPS29, NPIPA1, VPS4B, TES, MED30, ITGBL1, WTAP, ANKRD27, TULP3, COXFA4L2, ARHGAP10, DLST, SAV1, CXCL2, ARID3B, SPON2, SPAG9, HSPB8, WFDC5, FNDC3B, SEPTIN1, EPHX2, FNDC3A, DOCK5, PLCE1, NINL, ADAM17, EIF1B, TCEAL3, SLC22A17, EIF3L, EDIL3, MAFK, NECAB1, UBN2, RNF216, PIP5K1A, PNPLA8, USP34, SENP5, TUT7, HAT1, C1orf21, ELOVL5, PLEKHH2, PELI1, GGA2, SACK1B, TAPT1, CDC27, EGR1, TRIM8, RPL17, EEPD1, RNF5, EIF2A, PRNP, TRIM56, RPL41, MMP28, SLC66A3, TMTC2, P3H2, TOR1AIP2, ZNF609, CTBS, INKA2, ARL13B, SDHA, TOP1, PPP1R14C, BNIP3L, NFKBIA, OTUD1, VAMP2, MTURN, TFEB, HNRNPC, ZNF160, HOMER1, TMEM108, NAF1, RPS15, TRAK1, H6PD, CSRNP1, LRRC58, ZXDB, KMT2D, AHNAK2, PARD3B, NIBAN1, TET3, WNT4, B3GNT5, ARHGEF12, WDPCP, GALT, XRN2, BRAF, ZEB1, DENND4A, MAX, SLC25A29, CCDC146, TRIO, HELZ, GCH1, RPS5, IQCE, STAG1, CCDC200, KDM6B, CFAP161, SNAI2, FAM114A1, FGFBP1, CRISPLD2, SPRED1, MACROD2, TCF20, YPEL3, B4GALNT3, GNG12, UTP23, FAM193A, UTP20, HS3ST6, CTDSPL2, SFN, MAP2K3, GABPB1, CTIF, SLC9C1, RELB, PFDN5, PEAK1, RAB21, ABI1, DOCK8, ATP2C2, N4BP2L1, IRF2BP2, PAN3, TCFL5, ZBED5, CARMIL1, GPRC5C, RPS10-NUDT3, CD55, MIMS2, KHDRBS3, PRELID2, LEMD3, CD44, MAP2K4, SH3BP2, C5AR1, CEBPG, CHD1, CYTH3, ZNF224, DENND5A, RPS14, FNIP1, C1orf116, NCOA1, STK40, SIRT1, RPLP0, EMP3, EGLN3, ARMC9, RLF, IL1RN, MRI1, RPS4Y1, AMOTL2, FOXP2, RO60, EFHC1, NR4A2, UBE2L3, NDE1, PLIN2, PTPRM, NOTCH2NLA, ATAD3C, CATSPERG, NECAP2, CRELD1, MRM3, HIRA, FOXJ3, HEBP1, ADCY9, EFCAB3, TLCD5, SPARC, CFAP68, UBE2H, EXPH5, KIAA0232, ERRFI1, PHF13, NFE2L2, NKRF, HAS1, BCLAF3, MYOCOS, ERGIC3, PPP6R3, TSNAX, PXN, THUMPD1, ZNF430, NPHP4, GSE1, IFI27L1, DGKH, GPC6, RACK1, ZBTB43, NINJ1, KLF6, OMA1, KRT77, EIF1AY, KRABD5, NF1, ZNF506, ASXL1, PKN2, CASTOR2, LPIN1, RTN4, RERE, ZNF260, PTPN14, FAM219A, WDR26, LMTK2, CATSPERD, MCC, ITGA6, TLE4, SERPINB7, TTBK2, RPLP1, ARIH1, BLVRA, CD81, TXLNG, CRTAP, ZNF217, RAB18, HLA-E, SLC37A3, IRAK2, SOD3, IFT74, B4GALT4, SWAP70, UNG, SH3PXD2B, SGCD, TRIB1, TSPAN9, KAT6A, ANKRD50, CAV1, GOLGA4, SSBP2, LCAT, KCNC4, DLL1, PLLP, NDFIP2, ZNF529, ARL4A, WDR44, CORO2A, CNST, C2, KRTCAP3, PMAIP1, PRDM2, YRDC, LTC4S, ANKRD22, GSTM3, NUMBL, RAD18, ZNF32, RPSA, SIK3, RPL39, PTGER4, ZBTB10, MAP3K8, CRYBG3, SMURF1, TTC19, BGN, KCNG2, ZNRF1, RBM15, RPS27, CXCL8, PPM1B, AFF1, EEF1A1, CHP2, TNFRSF10A, COL4A6, STEAP1B, ATF3, NUP160, RPL3, ZNF383, CAPN7, TNFRSF18, EGFR, NRG1, RPS3, RPS7, TNRC6C, EIF3E, TRPV3, DCAF16, FHL2, PLEKHG5, TMEM263, CCL2, RPL15, KCNH5, IPO7, PTGFRN, FHOD3, BSDC1, RPL10A, NCKAP5L, TNS4, ZFPM2, NUP88, PIGP, ATL1, CHST15, CSGALNACT2, OSBP, ZNF704, RPL4, SUMO1, GNL1, LDAF1, UBE2Z, BTRC, GLS, SMG1, GCA, UTRN, DLG5, LETMD1, PTK2B, DCUN1D4, ROBO2, JDP2, USP32, RPL13, PPP4R2, FBXO17, ULK1, MARCHF5, NFATC2, SP4, DDB2, CCDC186, IFRD1, PDE4DIP, NR2C2AP, SEMA4A, LATS2, DDX3Y, CDKL5, SPRY1, CNTNAP3, ZNF274, PHKA2, YIPF6, SPART, RAD51B, PLEK2, SMURF2, GSKIP, LAMA3, HTRA1, MT1X, LCORL, TBX3, SMPD1, FTH1, GLCCI1, SCIN, NECTIN4, PDZD8, ANKRD12, OSBP2, PARVA, STEEP1, USP20, HIVEP3, RNF103, CPA4, PAK1, PURB, ZNF394, NFKBIE, MAP1LC3B, PARD3, ALCAM, RPL10, ADORA2B, DYRK1A, EDN1, MRTFA, SOS2, ACKR3, AHCYL1, SMC5, EGR2, CDIP1, FBXO11, ARL17B, THOC6, TNRC6B, LAMC2, ISOC1, SLC5A3, BTG2, CMIP, CDHR1, SLC41A1, SEPTIN6, ENTREP1, FAM107B, BLCAP, TGFBI, CTNNAL1, RAC3, MYO10, RAB8B, LIMA1, DTNB, FBRSL1, COL6A2, MYADM, NAALADL2, SYT17, EID1, USP12, CDC14A, TSHZ2, AREG, PIK3CB, TNS1, STX11, RAB5A, PMP22, RPS13, UFM1, PNRC2, TOMM7, TNS3, CCDC3, MPDZ, ATP13A3, BMAL1, ABLIM1, TANC2, INO80, MACF1, CDON, WDTC1, KDSR, ELF4, PAM, CDK13, EEF1B2, EDA, DIPK2A, PFKFB3, CHSY1, SLC2A3, KLRF2, SDK1, ZNF431, PDE6D, COL7A1, CD40, PTPN13, ZC3H11A, SLC6A6, PPTC7, GATC, BTG1, GPNMB, PRX, RRP12, NNMT, ZCCHC2, AK3, PIGN, CRY1, ZFAND3, SRF, BCL10, ZNF395, SDCBP, CEBPD, WBP2, OLFM2, SAMD4B, TRMT10C, ANKRD17, NEK1, TBC1D15, FRAT2, SGK3, ITSN2, FUBP3, ANKRD36C, CHD2, ZBTB33, KLF10, SRGAP1, IGF2BP2, UBL3, MBNL1, VASP, IL1RAPL1, MTRFR, CNTNAP2, MBIP, COL16A1, TNFRSF10B, RMP64, DIAPH1, QKI, DUSP1, GLCE, IQCJ-SCHIP1, HYI, ETS1, SLC20A2, GPHN, TEAD1, LURAP1L, GAMT, NIPSNAP3A, ZNF57, TBC1D10A, CEP83, RILPL1, TSC22D2, PCDH7, RNF152, PPP2CB, MEGF6, LMO4, SLC12A4, GADD45A, EMSY, MYO1E, RPS25, PMEPA1, RPS6KA3, TOMM6, MXI1, BTAF1, RPL34, GATA3, NR4A3, TANC1, MEPCE, TICAM1, RPS9, ARL8A, ZC3H6, BAZ1A, C19orf33, FHIT, CDK6, ITM2A, GRB10, RPL22, RORA, UBE2R2, FOSL2, PIP4P2, GALNT1, RPL8, SCML2, LHFPL6, MRNIP, ANKRD37, FSTL4, TUBA1A, ABI3BP, PI4KA, SMG9, COBL, DENND3, TNNI2, DIPK1A, CLEC16A, GAN, GOLGA7, IMMP2L, RPS4X, SPRY2, RPS6KB1, INPP4B, NR2C2, DPY19L1, MLXIP, RPL37, NTM, HCAR2, NUDT14, MICU1, MAP1S, COL17A1, GALNT18, ZNF569, RPL12, ATF6, SUCO, ZNF677, USP53, CAPZA2, RNF144B, NRBF2, RSPRY1, NFKBIZ, SLC35F2, RPL23, GNA11, DNAJB4, NFKB2, MAP4K5, SLC43A3, MBTD1, LYST, BEND3, TGFBR2, DST, EPHB3, FAM111A, WRN, AHCTF1, SPACA6, HNRNPH3, ABCG1, CCDC85B, ARL5B, CUL4A, SMOC2, RNF141, SLC66A2, LSMEM1, KIF16B, TMEM42, WNT2B, DIXDC1, PCNX1, KIAA0825, EFNB2, WDSUB1, STX12, ZNF84, MEX3C, PRPF38B, PRKCH, CDH13, U2AF1, CALU, PPP1R18, KLF9, ARFGAP3, RNF227, UBR4, HRH1, ARHGEF26, TRIP10, MTSS2, PRKCI, COPZ2, ITGB8, CYRIB, PRKCB, LAMC1, MYH14, ANKRD13A, ATP2B4, TRIQK, ARL15, NOCT, TERF2IP, REL, HOOK3, SH3RF1, PSME4, GNAI1, CTDSPL, ZFP36L2, EFNA3, KCNJ14, FBXL20, MYC, ZFAND6, RAB1A, ASS1, HHAT, EDNRA, FANK1, ZNF525, PEX13, DNAJC4, PIP4K2A, SPAG16, RPL5, GATM, TNIK, ANTXR1, MED13L, CDKL1, ADCY2, SMIM20, OGDH, C6orf141, PAF1, ZFC3H1, HACD3, NFAT5, IL34, ZNF622, PRIMPOL, PRKAB2, TNFAIP8, MT4, PCGF5, AR, RPS6KA5, AFDN, EYS, CSNK1D, CBX4, ASAP2, RPL18A, MAN1A1, PIK3C3, CD276, XPC, IL18, ZFAND5, FOS, KDM7A, AHNAK, ACTR10, MARCHF6, ANO6, AP1AR, ABCA5, BID, BIRC3, RAI14, STAT5A, WBP11, ATP11C, HECTD1, ANKRD36B, NOP53, HNRNPA0, CCSER1, EIF1, DUSP6, UTP18, NFKB1, AHCYL2, RPS15A, INTS6, TAF4B, CRKL, RPH3AL, HLA-F, DNAJB14, CCNL1, ECE1, USP15, MARCHF7, ARF4, TFAP2E, KMT2C, ARHGEF7, NR1D1, COL4A5, RBM48, TSPAN4, SH3PXD2A, SLC25A24, EFNA2, EPB41L3, NAA15, TCEAL8, BBX, KAT7, ANG, RPS2, TTPAL, TEAD3, BICD2, BCAR3, NOAZFP, PRKN, DAPP1, BEX2, ZNF800, CCDC93, AFTPH, CAMSAP2, ADRB2, CCDC85C, ERGIC2, NBPF9, CYB5R1, HIVEP2, PELI2, SDE2, SGMS2, KMT2A, CAVIN1, ZBTB20, PDXDC1, DLGAP4, MBP, PIAS1, SLMAP, B4GALT6, NR3C1, SMARCC2, ARHGAP31, FBXW7, LSP1, ICA1, INSIG2, IFNLR1, MSN, SMDT1, RPS12, SPOP, DRAM1, RASSF6, IL6R, ZC3H7B, CDCP1, EFCAB13, WDR47, UBE2B, SEPTIN10, JMJD1C, NCALD, TMEM41A, PUM2, RPL7, TCF7L1, TFDP2, LRRFIP1, CCDC107, KLK11, TRMT9B, HBS1L, MAPK8, IRF2, PDGFA, C9orf85, SPATC1L, TSNARE1, RAP1A, RAB30, ACSL4, PRR7, HACE1, IL1R2, GAL3ST4, PPRC1, TBC1D23, GRK3, ACTN4, SLCO3A1, IRF1, USP9Y, ZNF33B, C11orf68, XPR1, ERBB4, SLC39A14, REXO1, C3orf52, RPUSD4, GOLGB1, DHX36, RNF11, ETNK1, RAP2B, UBASH3B, RPS19, POLR1E, GMNN, UXT, AGBL4, MAML2, SELENOK, TRIM27, RELA, SLBP, HECTD3, CHMP2B, CNOT4, IFT38, CDH4, KANSL1L, CYSTM1, POU2F2, CREBRF, EIF2S2, ZSCAN18, RAB14, PHYHD1, GTF2B, RNF24, FAM221A, ERBIN, POLR3E, FOSL1, WFDC2, UBR2, USP31, SELENOM, GBE1, CXCL3, DAGLB, ITGB4, HSPG2, RPS18, PPIL4, GPHRB, CNTNAP3B, LAMTOR4, HLF, FGD6, ZNF721, CDH3, RHEB, RPS20, SFMBT1, HLCS, F2R, GABRG3, SYNPO2, GRIP1, MOAP1, TMEM50B, MARVELD2, SMIM13, RCAN1, CIART, ZHX2, THRA, MCL1, VPS13C, AGPAT1, TMEM91, DIP2B, SNCA, FBXL3, BHLHE41, RHOQ, NFIB, GDPD2, RPL27, ARID2, PPP1R15B, LITAF, GPAT3, PIGZ, CPNE8, ATF2, RAB32, PBX4, SH3YL1, KLHL24, AGRN, NT5DC3, MPRIP, PHLDB2, TOB1, NPIPB12, UBE2D3, SINHCAF, HUWE1, RASAL2, RXRB, SOX5, ADIPOR1, CDKN1A, DENND2C, DUSP5, ARHGEF11, DDX59, BTBD9, UTP15, ETV3, WDR19, LGALS4, SNPH, IL1RAP, ZNG1E, TLCD3A, PPP3CC, TIPARP, MCU, NHSL1, SCAF11, MITF, BBC3, ARHGAP30, MOB2, NCOR2, CAMTA1, RFX2, ZCWPW1, WWC2, ZNFX1, SERPINB2, RNF39, SIAH2, SERTAD2, ZNF12, EML4, CNIH3, KDM1B, MGRN1, GPR137B, ATXN1L, AK6, JUND, DSG2, NR1D2, FOSB, NUP210L, ADAMTS17, NRIP1, METTL2A, SIN3A, YPEL2, ZBTB21, RETREG1, AAMDC, DNMBP, BRPF1, TGIF1, UBE2G1, SMARCC1, RPL32, KRT15, ZFP64, ZFP36L1, WHRN, STXBP3, RPS8, CLU, SPINK4, WAC, NRARP, RAB10, RELL1, CHMP3, OSBPL1A, RRAGC, CRB3, WWP1, PDLIM5, SPATA18, HLA-DRB5, MICAL1, SETD5, TBC1D4, MT2A, SLC25A4, SOX6, UBTD1, INTS6L, METTL2B, SELENOW, TRAF4, CACNB2, CRB1, B3GAT3, GRIK2, SYNE2

Column: 41419_2021_3724_MOESM8_ESM.xlsx-EpD_Granular_CtrlPsor_DEG_SigUp-Unnamed_0
Caption: chart in (Fig. 3D) and all differential expression data was listed in (SI Table **4**)  Supplementary table 4
Genes (217): TRIM22, PITX1, ADGRG1, MVD, PTGR1, KRT16, KIF18B, UCHL3, TMC8, NIBAN2, KLK10, PSME2, IFI6, GJB2, KRT6A, PTGES2, NGLY1, S100A7A, CRABP2, PRICKLE1, UNC93B1, CWH43, OAS3, AP1B1, RREB1, TNFSF10, GCNT1, SH2D4A, KRT6B, KLHL18, SNX19, C1R, CNIH4, CHCHD10, GPR15LG, LRFN3, IRF9, IRF7, MX1, DBI, SIPA1L2, ALDH7A1, PI3, APEH, LRP8, PON2, WDR12, MCRS1, LAD1, GSTP1, ATOX1, UGGT1, BOLA3, LBHD1, TRIM14, FDPS, TMSB10, PALLD, SCD, GPT2, KCNJ15, TRPS1, FUT2, SPRR2E, LAMTOR2, TMEM117, TKT, FABP5, ALDH3B2, DSC2, CDC42EP1, PBX1, PPARGC1B, CLCA2, SLC35D4, S100A7, KIAA0319L, VARS1, CLEC7A, MRPL12, PPIB, EIF4EBP1, HERC6, SERPINB13, IGFL1, NMI, HMGB3, IL36G, EPSTI1, COASY, KATNB1, SPPL2B, TARBP1, SREBF1, CHTF18, YKT6, FANCM, IFI16, ZBTB7C, VSNL1, PID1, DUS2, MTLN, STAT1, DDX60, FAM110C, ATP5ME, TMEM127, SLC27A4, IMPDH1, DEFB4A, NDUFA3, ESRP2, CAPN2, KRT6C, ZDHHC12, TYMP, SLC24A3, NCLN, TXNDC17, ATP13A1, MTCL1, PLSCR1, TMEM45A, HSD17B1, ELOVL6, SQLE, CKMT1B, IFI44L, CTSC, KYNU, MRPL52, MSRB1, CKMT1A, PDZK1IP1, PLK1, AARS1, MRPS7, SPRR2A, MSMO1, GPX2, STAT2, CDC42EP5, MRPS12, IFI27, PLBD1, H1-2, PARP9, SYK, EVPL, ENTREP3, HFM1, HES2, RUVBL2, ISOC2, TPD52L1, PCSK9, A2ML1, FASN, S100A8, PYCARD, INTS1, KRT8, PTPMT1, XAF1, CDC20, MVK, ECHDC1, TIMM8B, IDH1, ATP10B, ADAP2, RHCG, POLR3G, NUP37, HR, GTF3C6, NPM3, RER1, LIMK1, SERPINB4, RABGGTA, HRH2, ACSS2, SACK1H, AASS, DDX41, H2BC5, CTSB, LTB4R2, IFI44, C1S, BIK, NMU, ETHE1, LGALS3BP, COMTD1, S100A9, SLX9, SACK1D, SERPINB3, RDH11, GJB6, HSPBP1, BORCS5, IFITM3, CYBA, GOT1, KIF2C, ISG15, OAS2, PXMP4, AKR1B10, SLC23A2, PCYT2, MICALL1, ME1
